Paper: PMC13731135
Gene lists read by software from the paper's tables and supplementary files (Rummagene). Names were converted to human gene symbols, whatever the organism studied; row order is not kept.

Column: v1.xml--qPCR_Primers
Genes (10): COL1A2 FOXG1 GAPDH MAP2 NANOG PAX6 POU5F1 SOX17 SOX2 TBR1

Column: 44400_2026_147_MOESM2_ESM.xlsx-S3_hPSC_DISCv_mTESR_DEGs-Unnamed_8
Genes (1685): AASS ABCA1 ABCA2 ABCB6 ABCC5 ABCG1 ABCG2 ABCG4 ABHD1 ABHD17C ABHD2 ABHD4 ABHD5 ABI3BP ABTB2 ACAD10 ACAT2 ACBD3 ACO1 ACOT8 ACOX3 ACOXL ACTA2 ACTR3 ACVR1B ADAM12 ADAMTS1 ADAMTS10 ADAMTS13 ADAMTS15 ADAMTS3 ADAMTS9 ADAMTSL1 ADAMTSL4 ADAT2 ADCY3 ADCYAP1R1 ADI1 ADRA1D AFAP1 AFTPH AGO2 AGO4 AGPAT1 AGPS AGTRAP AHSP AIF1 AJAP1 AJUBA AKAP1 AKAP9 AKNA ALDH1A1 ALPG ALPK3 AMDHD1 AMOTL1 AMOTL2 AMPD3 ANKH ANKLE1 ANKRD18A ANKRD22 ANKRD29 ANKRD33B ANKRD6 ANKRD63 ANKRD9 ANKS6 ANLN ANO1 ANO10 ANO7 ANOS1 ANP32A ANTXR2 ANXA1 ANXA11 ANXA5 AP1M2 AP3B1 APCDD1L APELA APLF APLN APLNR APLP1 APOB APOBEC3B APOBEC3C APOBEC3D APOBEC3F APOBEC3G APOC1 APOL6 APOM APPL1 ARF3 ARFGAP3 ARFGEF3 ARG2 ARHGAP22 ARHGAP26 ARHGAP27 ARHGAP29 ARHGAP31 ARHGAP40 ARHGAP5 ARHGAP8 ARHGEF15 ARHGEF19 ARHGEF2 ARHGEF3 ARL10 ARL16 ARL17B ARL2BP ARL6IP1 ARPC2 ARPC4-TTLL3 ASB3 ASCC3 ASDURF ASIC2 ASMTL ASPHD2 ASTL ASTN1 ATF2 ATG2A ATOH8 ATOSB ATP10A ATP10B ATP1A2 ATP2B1 ATP6V0A4 ATP6V0D1 ATP8B2 ATP8B3 ATRNL1 ATXN7L2 AUTS2 AXL B3GNT7 BAALC BACE1 BARX1 BCAM BCAS1 BCAS3 BCHE BCL2L1 BCL2L10 BCL6 BDKRB2 BEND3 BEX1 BEX4 BICD1 BIK BLACAT1 BLOC1S6 BMERB1 BMP2 BMP7 BNIPL BOLA3 BPHL BRCC3 BRSK1 BSCL2 BSND BTBD17 BTBD19 BTG1 BTG2 BUB1 BZW1 C11orf52 C11orf87 C14orf39 C16orf95 C17orf67 C1QL1 C1QTNF1 C1orf167 C1orf198 C1orf52 C1orf94 C2CD4C C2orf15 C2orf80 C5 C6orf132 C6orf141 C9orf43 CA12 CABLES1 CACNA1B CACNA1F CACNA1G CACNA2D1 CACNG7 CADM2 CADM4 CALB1 CALCOCO2 CALCRL CAP2 CAPG CAPN13 CAPN2 CAPN5 CARMIL2 CARS1 CATSPERZ CAV1 CAV2 CAVIN1 CAVIN4 CBLC CBX1 CBX4 CCDC102B CCDC106 CCDC136 CCDC144A CCDC160 CCDC171 CCDC34 CCDC50 CCDC69 CCDC8 CCDC85C CCDC92 CCHCR1 CCKBR CCN1 CCN2 CCND1 CCNG1 CCZ1B CD151 CD1D CD200 CD248 CD55 CD9 CDC14A CDC14B CDC26 CDC42EP1 CDC42EP3 CDC45 CDCA2 CDH3 CDH5 CDKN3 CDX4 CELF5 CELSR2 CEMIP CENPE CEP135 CEP162 CEP19 CEP295 CEP55 CEP63 CERS1 CES3 CETN2 CFAP46 CFAP70 CFAP91 CFAP92 CFD CFLAR CH25H CHCHD6 CHD1 CHD5 CHGA CHRM4 CHST1 CHST11 CHST3 CHST7 CHST9 CHSY3 CHTF8 CIDEB CIMAP3 CIRBP CITED2 CKAP2L CLDN11 CLDN4 CLGN CLIC1 CLIC6 CLMP CLPSL2 CLSTN2 CLTRN CLVS2 CMKLR1 CMTM4 CNOT2 CNTN1 CNTN2 CNTNAP2 CNTNAP3 CNTNAP3B CNTRL COCH COG1 COL17A1 COL1A2 COL25A1 COL6A3 COL6A6 COLGALT2 COPB2 COX6B2 CPAMD8 CPE CPNE7 CPXM2 CPZ CRACR2B CRAMP1 CRELD1 CRLF1 CRMP1 CRYAB CRYL1 CSF1 CSNK1E CSRNP1 CUL3 CUX2 CXCL3 CXCR4 CXXC4 CXXC5 CYFIP2 CYP1B1 DAAM2 DACH2 DACT1 DACT2 DAZL DBI DCAF4 DCLK1 DCP1B DDN DDX51 DEAF1 DECR2 DEGS1 DENND10 DENND1A DENND2A DENND2B DENND2C DENND2D DENND4B DERA DET1 DEXI DFFB DGCR8 DGKB DGKI DGLUCY DHRS3 DHX29 DHX40 DIAPH2 DIPK2A DIS3L DMAC2L DMBX1 DMRTA1 DNAH2 DNAJA3 DNAJB11 DNAJB2 DNAJB9 DNAJC2 DNAJC8 DNM3 DNMT3B DOC2A DOCK3 DOCK4 DOCK5 DOK4 DPAGT1 DPEP1 DPH7 DPP7 DPPA3 DPY19L1 DPYSL5 DRC11 DRD4 DSCAM DTX3L DUSP11 DUSP16 DUSP19 DUSP4 DUSP5 DUSP6 DUSP9 DYNC2H1 DYNLT5 DYRK4 E2F1 EBF3 ECEL1 ECPAS EDEM2 EDIL3 EDNRA EEF2K EEIG2 EFHD1 EFL1 EFNB1 EFNB2 EFR3A EGF EHD3 EI24 EIF2AK3 EIF2S2 EIF4A3 ELAVL1 ELF3 ELMO1 ELOVL2 ELOVL6 EMD EME2 EML1 EML5 ENC1 ENDOD1 ENTPD1 ENTPD6 EOLA1 EOMES EPHA4 EPSTI1 ERBB2 ERCC1 ERCC2 ERFE ERG ERICH5 ERN2 ERP29 ERP44 ERV3-1 ESRP2 ESYT1 ESYT2 ETV1 ETV4 ETV5 EXPH5 EZH2 FABP7 FAM124B FAM135B FAM13C FAM169A FAM171B FAM184A FAM20A FAM86B2 FAM89A FAN1 FAR2 FAS FAT2 FAT4 FBF1 FBLN5 FBN1 FBXL16 FBXO17 FBXO2 FBXO41 FBXO44 FBXO5 FBXO9 FCGRT FCHO2 FCHSD1 FDX1 FERMT2 FES FEZ1 FGF10 FGF2 FGF8 FGFR2 FGFR3 FIBCD1 FIGNL1 FILIP1 FKBP5 FKBP9 FLI1 FLRT2 FMN2 FMOD FN1 FNDC4 FOS FOSB FOXB1 FOXH1 FOXK1 FOXP4 FRAT1 FRAT2 FRMD4A FRMD4B FSAF1 FUT8 FYN FYTTD1 FZD5 GABRA2 GABRB2 GABRB3 GABRE GABRP GADD45B GADD45G GALNT13 GAP43 GARIN5A GARNL3 GARS1 GATA2 GATA5 GATD1 GATM GCAT GCC2 GCHFR GCNT4 GDAP1L1 GDF15 GDF3 GDF6 GEMIN7 GGA2 GGPS1 GIGYF1 GIT2 GJA4 GJA5 GJC1 GLCE GLDN GLI1 GLT1D1 GLTP GMPPA GMPR GNG2 GNG3 GNS GOLGA5 GOLGA6L9 GORASP2 GPD1 GPR143 GPR153 GPR176 GPR39 GPR61 GPRC5C GPRIN3 GPX2 GPX3 GPX7 GRB10 GRB14 GRB7 GRHL2 GRHPR GRIA3 GRIA4 GRID2 GRIK3 GRIN2D GRK5 GRM7 GRM8 GRPR GSAP GSN GSTA4 GTF2E1 GXYLT2 H1-2 H1-6 H2BC1 HAGH HAS2 HBA2 HCFC1R1 HCN2 HCN4 HDAC2 HDAC6 HDGF HECA HECTD2 HECTD4 HELLS HERC1 HERC5 HES2 HES3 HEXB HGF HID1 HJURP HK1 HLA-E HLA-F HMCN1 HMCN2 HMGA2 HMGCR HMMR HMOX1 HNRNPA3 HNRNPH2 HOMER2 HPSE2 HSBP1L1 HSD17B4 HSDL2 HSPA2 HSPB2 HSPB8 HTATIP2 HTR7 HTRA1 HTRA3 IAH1 ICAM1 ID1 ID2 ID4 IDE IDH2 IDO1 IFI16 IFITM1 IFT74 IGF1R IGFBPL1 IGSF1 IKBIP IKZF1 IL17RD IL1RAPL1 IL1RAPL2 IL20RB IL6ST ILDR2 INAFM2 INMT INPP4A INPP5A INPP5D INSM1 INSR IRAK1 IRF2 IRS4 IRX1 IRX2 IRX5 ISOC1 ISYNA1 ITGA2B ITGA5 ITGA6 ITGAM ITGAV ITLN2 ITM2A ITPR2 IVD IVNS1ABP JAK1 JAK3 JAM3 JPH1 KANK1 KAT2A KAT7 KBTBD2 KCNA2 KCNAB1 KCNB1 KCNE3 KCNG1 KCNG3 KCNH3 KCNH5 KCNIP2 KCNJ2 KCNJ6 KCNK10 KCNK13 KCNMB1 KCNMB4 KCNN1 KCNN3 KCNV1 KCTD14 KCTD21 KDM6A KDR KEL KHDRBS3 KIAA0319 KIAA1217 KIF20A KIF20B KIF21A KIF26B KIF5B KIF5C KIF7 KIFAP3 KIN KISS1R KLC3 KLC4 KLF3 KLF4 KLHL4 KLRG2 KMT2C KMT5B KMT5C KNL1 KRT18 KRTCAP3 KTI12 L3MBTL3 LAMA5 LAMB3 LAMC1 LAPTM4B LARGE1 LARGE2 LASP1NB LAYN LCA5 LDB2 LDHD LEFTY1 LEFTY2 LENG8 LEO1 LGALS12 LGALS3BP LGR4 LHCGR LHFPL2 LHFPL3 LHX4 LHX5 LIFR LIMD1 LIPA LIPG LIPT2 LIX1L LMBRD1 LMNB1 LMO7 LMTK1 LMX1B LPGAT1 LRATD1 LRATD2 LRFN5 LRIG3 LRP10 LRP2 LRRC4 LRRC41 LRRC4C LRRC55 LRRC8A LRRN1 LRRTM3 LRRTM4 LSAMP LSM6 LTBP3 LTBP4 LUZP2 LYN LZTS1 LZTS3 M1AP MACO1 MACROD1 MACROH2A1 MACROH2A2 MADCAM1 MAGEH1 MALL MAN1A1 MANF MAP1A MAP1B MAP1LC3A MAP1LC3C MAP2 MAP3K1 MAP3K15 MAP6 MAP9 MAPK10 MAPK15 MAPK8IP3 MAPKAPK5 MAPRE3 MARCHF2 MARVELD3 MAT2A MATK MAX MBNL2 MBNL3 MCC MCCC1 MCHR1 MCL1 MCOLN2 MDFIC MDH1B ME1 MECR MED14 MED22 MEIS3 MESP2 METTL25B MFAP3L MFSD12 MGST2 MICAL1 MICOS13 MIEN1 MIF4GD MIIP MIMS2 MINDY2 MLLT3 MLXIP MMP2 MMP23B MMP25 MMP9 MOB3B MOV10 MPHOSPH10 MPP2 MPPE1 MRAP2 MRPL40 MRS2 MRTFB MSH3 MSN MT-CO3 MT1E MT1F MT1G MT1X MTA2 MTHFD1L MTHFS MTTP MYC MYCBPAP MYLIP MYLK2 MYO18B MYO1B MYO5A MYO6 MYSM1 MYT1L NACC2 NALCN NALF2 NAMPT NANOS1 NANP NAP1L3 NARS1 NBPF12 NBPF15 NBPF20 NBPF8 NBPF9 NCAM1 NCAPG NCOA4 NDRG2 NEB NEBL NECAP2 NEDD4L NEGR1 NEK2 NES NETO1 NFATC4 NFE2L3 NFIA NFIB NFKB2 NFKBIZ NGRN NHERF1 NIBAN1 NIPA2 NKAIN4 NKRF NKTR NLGN1 NLGN2 NLGN3 NLRP10 NLRP12 NMI NODAL NOL4 NOTCH3 NPAS1 NPIPB3 NPIPB4 NPM3 NPR1 NPY2R NR3C1 NR3C2 NR6A1 NRBP2 NRG1 NRG2 NRIP1 NRXN2 NSUN7 NTAN1 NTM NTPCR NTS NUCB2 NUDT15 NUDT4 ODC1 ODF2 OGDHL OLIG3 OPCML OSBPL10 OSBPL1A OSGIN2 OSTM1 OTOGL OVOL2 OXCT1 OXTR P2RX1 P2RX2 P3H2 PADI2 PAG1 PAQR3 PARD3B PARP15 PARP6 PARP9 PCBP4 PCDH20 PCDH8 PCDHGA4 PCED1A PCLAF PCOLCE PCSK1 PCSK5 PDCD2 PDCL3 PDE1B PDE3B PDE4B PDGFRA PDPN PDPR PDSS1 PDZD4 PEA15 PELO PFKFB2 PGGHG PGM3 PHACTR2 PHACTR3 PHC1 PHC2 PHETA2 PHF21B PHLDA1 PHLDB2 PHTF1 PIGX PIM1 PIM2 PIP4P2 PIPOX PKN3 PKNOX2 PLA2G4C PLA2R1 PLAA PLAC8L1 PLAT PLBD1 PLCB1 PLCE1 PLCL2 PLD1 PLD2 PLEKHA6 PLEKHG4 PLEKHG4B PLEKHH1 PLEKHH2 PLPP3 PLPPR3 PLRG1 PLSCR1 PLXNA1 PLXNA2 PLXNA4 PLXNC1 PMP22 PNCK PNMA1 PNMA2 PNPLA2 POLR3G POTEC POU6F2 PPFIBP1 PPFIBP2 PPIP5K1 PPM1H PPM1L PPP1R14C PPP1R15A PPP1R17 PPP1R18 PPP1R2 PPP1R3C PPP2R2B PPP3CA PRDM1 PRDM11 PRDM14 PRELID3A PREX1 PRICKLE1 PRKAR1A PRKD1 PRND PROCA1 PRODH PROKR1 PROM1 PROM2 PRPF38B PRPF40A PRR15 PRRG2 PRRG4 PRSS23 PRSS35 PRTG PRXL2A PRXL2B PSKH2 PSMC1 PSMD11 PSMD7 PTBP3 PTGR3 PTH1R PTN PTOV1 PTPN14 PTPN2 PTPRN PTPRO PTPRT PTX3 PYGM PYGO1 QNG1 QPCT QPRT RAB18 RAB1A RAB2A RAB39B RAB3C RABGGTB RABL3 RAC3 RAD51C RAG1 RALB RAP1B RAP1GAP2 RAP1GDS1 RAP2B RAPGEF2 RAPGEFL1 RASA3 RASD1 RASEF RASGEF1A RASGRF2 RASL10B RASSF10 RASSF4 RASSF9 RBAK RBBP8NL RBFOX1 RBM19 RBM47 RBM48 RBM8A RBPMS RCAN2 RCBTB2 RCOR3 RCSD1 RDX RELL1 RELN REP15 RESF1 REXO5 RFFL RFXANK RGL1 RGL3 RGS10 RGS2 RGS3 RGS4 RGS9BP RHBDL3 RHEB RHOBTB2 RHOBTB3 RHOH RHOU RIGI RILP RIMBP2 RIMBP3 RIMS1 RINL RNASEL RNASET2 RND3 RNF152 RNF187 RNF19A RNF2 RNF208 RNF24 RNF39 RNF44 RP2 RPAP3 RPL13A RPL3 RPS6KC1 RPS6KL1 RRBP1 RRM1 RRM2B RSPO2 RSPRY1 RTBDN RTCA RTL5 RTN1 RUFY1 RWDD2B RYK RYR2 S100A11 S1PR1 S1PR3 S1PR5 SACK1D SAMD13 SAMD15 SAMD3 SAMHD1 SAMSN1 SAP18 SAPCD2 SATB2 SC5D SCARA3 SCD SCG3 SCGB3A2 SCN2A SCN4A SCN8A SCNN1G SCRN2 SCRN3 SCUBE3 SDC4 SDCBP SDSL SEC23B SEC24D SEC61A2 SECISBP2 SEMA3C SEMA3E SEMA4G SEMA5B SEMA6A SEMA6B SEPHS1 SERINC3 SERPINB4 SERPINE2 SERTM1 SETD7 SEZ6 SEZ6L SF3A3 SF3B3 SFI1 SFMBT2 SFN SFRP1 SFRP2 SFT2D3 SFXN1 SGPP2 SGSM3 SH2B1 SH3BGR SH3BGRL3 SH3PXD2A SH3RF3 SHC3 SHISA2 SHISA6 SHMT2 SIAE SIL1 SIPA1L2 SIT1 SIX2 SKA1 SKA3 SLC10A4 SLC12A1 SLC15A3 SLC16A10 SLC16A9 SLC1A2 SLC1A3 SLC1A4 SLC1A6 SLC22A23 SLC23A2 SLC24A2 SLC24A3 SLC25A11 SLC25A13 SLC25A25 SLC25A39 SLC25A4 SLC25A42 SLC25A45 SLC2A3 SLC39A11 SLC39A13 SLC43A2 SLC43A3 SLC44A5 SLC45A3 SLC46A3 SLC4A7 SLC67A2 SLC6A3 SLC6A6 SLC7A10 SLC7A2 SLC7A7 SLC9A5 SLC9A7 SLCO1A2 SLFN13 SLIT1 SLITRK2 SLITRK6 SMAD6 SMARCA2 SMIM10L2B SMIM15 SMOC1 SMOX SMPDL3B SMYD2 SMYD5 SNAI2 SNAPC1 SNCA SNRNP48 SNRPN SNTG1 SNW1 SNX10 SNX11 SNX21 SNX22 SNX24 SNX7 SORCS3 SOS2 SOX2 SOX21 SPARC SPATA6 SPIN2A SPOP SPRY2 SPRY4 SPTB SQSTM1 SRD5A3 SRGAP2C SRP54 SRSF12 SRSF5 SRSF6 SS18L1 SSTR1 SSTR2 ST6GALNAC3 ST6GALNAC6 ST8SIA4 STARD9 STC1 STEAP1 STIM2 STK25 STK32B STK36 STOM STON2 STT3B STUM STX16 STXBP5L STYXL2 SUCLA2 SUDS3 SUGP2 SULF2 SULT1C4 SUN1 SUN2 SUSD2 SVIL SWT1 SYCP2L SYDE2 SYN3 SYNE1 SYPL1 SYS1 SYT11 SYT17 SYT3 SYT6 TAC3 TACR3 TAF1A TAF5 TAF9B TAFA3 TAGLN3 TAS2R5 TASOR TBC1D24 TBC1D25 TBC1D9 TBL2 TCEAL4 TCEAL7 TCEAL8 TCERG1L TCHP TCP11L1 TCTN1 TDRD12 TDRD3 TDRP TENM1 TENT5B TEPSIN TESC TET3 TEX10 TFAP2C TFDP2 TFPI TGFB1 TGFBI TGFBR3 TGFBR3L THBD THBS1 THRB THUMPD2 THY1 TIMELESS TIMP3 TJP3 TKFC TLL1 TLR2 TM4SF1 TMBIM1 TMC1 TMCC3 TMED7 TMEM101 TMEM117 TMEM120B TMEM123 TMEM128 TMEM129 TMEM132B TMEM135 TMEM143 TMEM158 TMEM169 TMEM177 TMEM181 TMEM184B TMEM185A TMEM200A TMEM205 TMEM229A TMEM237 TMEM25 TMEM255A TMEM26 TMEM260 TMEM263 TMEM266 TMEM35B TMEM39A TMEM54 TMEM59L TMEM61 TMEM63A TMEM64 TMEM74 TMEM91 TMT1A TMTC1 TNFRSF10A TNFRSF10C TNFRSF18 TNFRSF1A TNIK TNN TNNC1 TNRC6A TNS4 TOMM40L TOMM7 TOP2A TP53BP1 TP53BP2 TP53I11 TP53INP1 TP73 TPD52L1 TPM1 TPM2 TPPP3 TRAIP TRANK1 TRAPPC3 TRDMT1 TRIB3 TRIM17 TRIM36 TRIM38 TRIM45 TRIM56 TRIM69 TRIM71 TRIML2 TRMT2A TRPA1 TRPC6 TSPAN11 TSPAN18 TSPO TSPYL5 TSR1 TTC1 TTC39B TTC39C TTC9 TTN TTYH1 TUB TUBA1A TUBA1C TUBB2B TUBB6 TUFT1 TULP3 TUSC1 TUSC2 TXNIP UAP1L1 UBE2E2 UBE2G1 UBE2G2 UBE2J1 UBQLN4 UBR4 UCHL3 UCP3 UGT3A2 UHRF2 UPK3B URI1 UROS USP18 USP3 USP45 USP46 USP49 USP51 USP9X UTP11 UTRN VAMP7 VANGL1 VAT1L VAV3 VCF2 VGLL3 VHL VIL1 VIPR2 VPS13D VPS35 VSTM2L VWDE WARS1 WASHC2A WASHC5 WBP1 WDR37 WDR49 WFDC1 WFDC2 WNT5A WNT5B XRCC3 YAF2 YARS1 YBX2 YIPF5 YWHAH YY2 ZBED1 ZBTB10 ZBTB22 ZBTB33 ZBTB46 ZBTB8A ZC3H10 ZC3H12C ZC3H7B ZC3HAV1 ZCCHC3 ZDHHC23 ZEB1 ZEB2 ZFAND5 ZFP36 ZFTA ZIC1 ZIC2 ZIC5 ZMAT3 ZNF142 ZNF16 ZNF189 ZNF2 ZNF212 ZNF215 ZNF263 ZNF277 ZNF322 ZNF324B ZNF326 ZNF331 ZNF335 ZNF345 ZNF398 ZNF436 ZNF440 ZNF441 ZNF502 ZNF552 ZNF560 ZNF580 ZNF597 ZNF608 ZNF664 ZNF738 ZNF740 ZNF75A ZNF75D ZNF763 ZNF778 ZNF791 ZNF823 ZNF839 ZPR1 ZSCAN2 ZSWIM3 ZSWIM5

Column: 44400_2026_147_MOESM2_ESM.xlsx-S7_hallmark_glycolysis_genes-Table_S7_Hallmark_glycolysis_genes_used_in_the_glycolysis_stress_gene_score_shown_in_Figure_5A
Genes (192): ABCB6 ADORA2B AGL AGRN AK3 AK4 AKR1A1 ALDH7A1 ALDH9A1 ALDOA ALG1 ANG ANGPTL4 ANKZF1 ARPP19 ARTN AURKA B3GALT6 B3GAT1 B3GAT3 B4GALT1 B4GALT2 B4GALT4 B4GALT7 BIK BPNT1 CACNA1H CAPN5 CASP6 CD44 CDK1 CENPA CHPF CHPF2 CHST1 CHST12 CHST2 CHST6 CITED2 CLDN3 CLDN9 CLN6 COG2 COL5A1 COPB2 CTH CXCR4 CYB5A DCN DDIT4 DEPDC1 DLD DPYSL4 DSC2 ECD EFNA3 EGFR EGLN3 ELF3 ENO1 ENO2 ERO1A EXT1 EXT2 FAM162A FBP2 FKBP4 FUT8 G6PD GAL3ST1 GALE GALK1 GALK2 GAPDHS GCLC GFPT1 GLCE GLRX GMPPA GMPPB GNE GNPDA1 GOT1 GOT2 GPC1 GPC3 GPC4 GPR87 GUSB GYS1 HAX1 HDLBP HK2 HMMR HOMER1 HS2ST1 HS6ST2 HSPA5 IDH1 IDUA IER3 IGFBP3 IL13RA1 IRS2 ISG20 KDELR3 KIF20A KIF2A LDHA LDHC LHPP LHX9 MDH1 MDH2 ME1 ME2 MED24 MERTK MET MIF MIOX MPI MXI1 NANP NASP NDST3 NDUFV3 NOL3 NSDHL NT5E P4HA1 P4HA2 PAM PAXIP1 PC PDK3 PFKP PGAM1 PGAM2 PGK1 PGLS PGM2 PHKA2 PKM PKP2 PLOD1 PLOD2 PMM2 POLR3K PPFIA4 PPIA PPP2CB PRPS1 PSMC4 PYGB PYGL QSOX1 RBCK1 RPE RRAGD SAP30 SDC1 SDC2 SDC3 SDHC SLC16A3 SLC25A10 SLC25A13 SLC35A3 SLC37A4 SOD1 SOX9 SPAG4 SRD5A3 STC1 STC2 STMN1 TALDO1 TFF3 TGFA TGFBI TKTL1 TPBG TPI1 TPST1 TXN UGP2 VCAN VEGFA VLDLR XYLT2 ZNF292

Column: 44400_2026_147_MOESM2_ESM.xlsx-S7_hallmark_glycolysis_genes-Unnamed_2
Genes (187): ACKR3 ADM ADORA2B AK4 AKAP12 ALDOA ALDOC AMPD3 ANGPTL4 ANKZF1 ANXA2 ATF3 ATP7A B3GALT6 B4GALNT2 BCAN BCL2 BGN BHLHE40 BNIP3L BTG1 CA12 CASP6 CAV1 CCNG2 CDKN1A CDKN1B CDKN1C CHST2 CHST3 CITED2 COL5A1 CP CSRP2 CXCR4 DCN DDIT3 DDIT4 DPYSL4 DTNA DUSP1 EDN2 EFNA1 EFNA3 EGFR ENO1 ENO2 ENO3 ERO1A ERRFI1 ETS1 EXT1 F3 FAM162A FBP1 FOS FOSL2 FOXO3 GAA GALK1 GAPDH GAPDHS GBE1 GCK GCNT2 GLRX GPC1 GPC3 GPC4 GPI GRHPR GYS1 HACL2 HAS1 HDLBP HEXA HK1 HK2 HMOX1 HS3ST1 HSPA5 IDS IER3 IGFBP1 IGFBP3 IL6 IRS2 ISG20 JMJD6 JUN KDELR3 KDM3A KIF5A KLF6 KLF7 KLHL24 LDHA LDHC LOX LXN MAFF MAP3K1 MIF MT1E MT2A MXI1 MYH9 NAGK NCAN NDRG1 NDST1 NDST2 NEDD4L NFIL3 NOCT NR3C1 P4HA1 P4HA2 PAM PCK1 PDGFB PDK1 PDK3 PFKFB3 PFKL PFKP PGAM2 PGF PGK1 PGM1 PGM2 PHKG1 PIM1 PKLR PLAC8 PLAUR PLIN2 PNRC1 PPARGC1A PPFIA4 PPP1R15A PPP1R3C PRDX5 PRKCA PYGM RBPJ RORA RRAGD S100A4 SAP30 SCARB1 SDC2 SDC3 SDC4 SELENBP1 SERPINE1 SIAH2 SLC25A1 SLC2A1 SLC2A3 SLC2A5 SLC37A4 SLC6A6 SRPX STBD1 STC1 STC2 TES TGFB3 TGFBI TGM2 TIPARP TKTL1 TMEM45A TNFAIP3 TPBG TPD52 TPI1 TPST2 UGP2 VEGFA VHL VLDLR WSB1 XPNPEP1 ZFP36 ZNF292
